Gene lists read by software from the paper's tables and supplementary files (Rummagene). Names were converted to human gene symbols, whatever the organism studied; row order is not kept.

Genes (2398): A2ML1, A4GALT, AAAS, AAMDC, AARS2, AARSD1, AASDH, ABAT, ABCA10, ABCA2, ABCA3, ABCA7, ABCA9, ABCC11, ABCC4, ABCC5, ABCC6, ABCD4, ABHD1, ABHD10, ABHD11, ABHD17A, ABI3, ABR, ABRA, ACACA, ACACB, ACAD9, ACADS, ACAN, ACAT2, ACER1, ACIN1, ACO2, ACOT4, ACP2, ACP4, ACSF3, ACSL1, ACTL7A, ACTL7B, ACTL8, ACTMAP, ACTN1, ACTRT2, ACVR1, ADA2, ADAM11, ADAM15, ADAM21, ADAM32, ADAMTS13, ADAMTS15, ADAMTS17, ADAMTS2, ADAMTS4, ADAMTS7, ADAMTS8, ADARB1, ADCK2, ADCK5, ADCY10, ADCY6, ADCY7, ADCY9, ADGRA1, ADGRB1, ADGRD1, ADGRE1, ADGRE3, ADGRF3, ADGRG1, ADGRG4, ADGRG5, ADGRV1, ADNP2, ADRM1, AEN, AFP, AGFG2, AGMAT, AGT, AGXT, AHNAK2, AHSG, AIF1L, AIFM2, AIP, AJAP1, AKAP11, AKAP12, AKAP13, AKAP6, AKAP8, AKNA, ALDH16A1, ALDH3B2, ALDH4A1, ALG1, ALMS1, ALOX15B, ALPK2, ALPK3, ALPL, ALPP, ALS2CL, AMACR, AMER3, AMPD2, AMZ1, ANAPC2, ANGEL2, ANK1, ANK2, ANKK1, ANKLE1, ANKLE2, ANKMY1, ANKRD12, ANKRD2, ANKRD27, ANKRD30B, ANKRD31, ANKRD33, ANKRD35, ANKRD52, ANKRD6, ANKS1B, ANKS3, ANLN, ANO1, ANO5, ANO7, ANO9, ANXA9, APBA3, APBB3, APC, APCDD1, APIP, APOBEC1, APOBEC3H, APOBR, APOL1, APOL5, AQP12B, AQP7, ARAP1, ARAP3, ARFGAP2, ARFGAP3, ARFGEF3, ARFRP1, ARHGAP17, ARHGAP23, ARHGAP24, ARHGAP30, ARHGAP31, ARHGAP45, ARHGEF10, ARHGEF10L, ARHGEF11, ARHGEF15, ARHGEF16, ARHGEF19, ARHGEF26, ARHGEF3, ARHGEF37, ARID3A, ARID3B, ARID5A, ARL10, ARL14, ARL16, ARL2, ARL5C, ARMC5, ARPC1B, ARPC2, ARSD, ARSL, ART5, ARVCF, ASAP2, ASB2, ASB6, ASNSD1, ASPRV1, ASTL, ASTN1, ASTN2, ATF7IP, ATF7IP2, ATG2A, ATG2B, ATMIN, ATOSB, ATP10A, ATP12A, ATP13A2, ATP2A3, ATP2B1, ATP2B3, ATP6V0A2, ATP6V0A4, ATP6V0B, ATP6V1B1, ATP7B, ATP8B2, ATXN1L, AURKC, AXIN1, AXL, AZU1, B3GLCT, B3GNT4, B3GNT8, B4GALNT2, B4GALNT4, B4GALT2, BABAM1, BAG3, BANP, BBOF1, BBS2, BBS4, BCAM, BCKDHA, BCL11A, BCL2A1, BCL2L13, BCL2L15, BCOR, BCR, BDP1, BEGAIN, BEND5, BEST1, BGN, BICRA, BIRC5, BIRC7, BLK, BLNK, BOC, BPI, BPIFB4, BRCA2, BRDT, BSG, BSN, BSND, BST2, BTBD8, BTN1A1, C10orf71, C11orf42, C11orf68, C12orf43, C16orf46, C17orf58, C19orf73, C1QA, C1QTNF5, C1orf159, C1orf174, C21orf58, C22orf42, C2CD2, C3, C3orf18, C4orf50, C5AR1, C5orf47, C6orf141, C7orf57, C8G, C8orf48, CA14, CA6, CABLES2, CACNA1A, CACNA1C, CACNA1D, CACNA1E, CACNA1G, CACNA1H, CACNA1I, CACNA1S, CACNB3, CADM3, CALCA, CALML5, CAMKK2, CAMTA1, CAND2, CAPN10, CAPN14, CAPN15, CARD10, CARF, CARS2, CASKIN2, CASP10, CASP9, CASQ2, CASZ1, CATSPER1, CBR1, CBR3, CBX8, CCDC102A, CCDC106, CCDC107, CCDC110, CCDC116, CCDC124, CCDC136, CCDC137, CCDC154, CCDC157, CCDC17, CCDC170, CCDC171, CCDC18, CCDC183, CCDC30, CCDC40, CCDC51, CCDC57, CCDC61, CCDC66, CCDC78, CCDC88B, CCDC88C, CCDC9, CCKAR, CCL25, CCN2, CCNT2, CCP110, CCT2, CCT5, CCT6B, CCT8L2, CD151, CD2, CD27, CD276, CD300E, CD300LF, CD300LG, CD33, CD4, CD82, CD8B, CD93, CDC123, CDC27, CDC42BPG, CDC42EP1, CDC5L, CDCP1, CDCP2, CDH15, CDH24, CDH3, CDHR1, CDHR2, CDHR4, CDHR5, CDK13, CDK18, CDK5RAP1, CDPF1, CDT1, CEACAM18, CELA3A, CELF4, CELSR1, CELSR2, CEMIP, CENPF, CEP126, CEP128, CEP164, CEP250, CEP290, CEP295, CEP350, CEP55, CEP72, CEP78, CEP85, CERCAM, CERS3, CERS5, CFAP157, CFAP46, CFAP69, CFAP77, CFHR3, CFHR5, CFTR, CGNL1, CHAF1A, CHAT, CHCHD10, CHD1, CHDH, CHGA, CHGB, CHID1, CHST12, CHST5, CIBAR2, CIDEA, CIDEC, CIITA, CILP, CILP2, CIMIP2C, CIMIP6, CINP, CIROZ, CITED1, CKAP2, CKB, CKM, CLDN10, CLDN7, CLEC10A, CLEC1A, CLEC4A, CLIP1, CLMP, CLPTM1, CMKLR2, CNNM1, CNNM2, CNOT12, CNOT6, CNPPD1, CNR2, CNTROB, COASY, COL15A1, COL17A1, COL18A1, COL20A1, COL24A1, COL26A1, COL27A1, COL2A1, COL4A2, COL5A3, COL6A3, COL6A5, COL7A1, COL9A3, COLEC12, COMT, COPS7A, CORO1A, CORT, CPA4, CPAMD8, CPEB1, CPEB3, CPOX, CPPED1, CPSF7, CPXCR1, CPXM2, CRABP1, CRACD, CRB2, CRB3, CRISPLD2, CRNKL1, CRTAM, CRTC3, CRYBB3, CRYGB, CRYGD, CSF1, CSF3, CSPG4, CSRNP1, CST2, CST3, CSTPP1, CTBP2, CTC1, CTDP1, CTDSP1, CTSF, CTSH, CTU2, CUEDC1, CUL9, CUX1, CUX2, CXCL16, CXXC1, CXorf58, CYBC1, CYBRD1, CYFIP1, CYP11B2, CYP20A1, CYP2A6, CYP2D6, CYP2D7, CYP4V2, CYTH3, DAAM1, DACT1, DACT2, DAG1, DAP, DAW1, DBI, DCANP1, DCHS2, DCPS, DCSTAMP, DDB2, DDI1, DDX51, DDX56, DDX60L, DEF6, DENND1C, DENND2B, DEPDC5, DEPTOR, DEUP1, DFFB, DGCR6, DGKA, DGKE, DGLUCY, DHCR7, DHX37, DHX57, DIDO1, DIP2C, DKC1, DLC1, DLG5, DLGAP2, DLX2, DMAC2, DMGDH, DMKN, DMRTB1, DMXL2, DNAAF1, DNAAF5, DNAH11, DNAH12, DNAH14, DNAH17, DNAH2, DNAH3, DNAH9, DNAI2, DNAI7, DNAJA1, DNAJB5, DNAJC11, DNAJC30, DNAJC6, DNHD1, DNM1, DNMT1, DOC2B, DOCK1, DOCK5, DOCK6, DOK7, DOP1B, DRAXIN, DRC2, DRC4, DSEL, DSG4, DSP, DSPP, DST, DTL, DTNBP1, DUSP6, DYDC2, DYNC2H1, DYNC2I1, DYNC2I2, DYSF, EARS2, EBF2, EBLN2, ECE2, ECHDC3, EDA2R, EDAR, EDDM3A, EDN1, EEF1D, EEIG1, EFCAB13, EFEMP2, EFR3B, EHBP1L1, EHD1, EHD2, EIF1AX, EIF3G, EIF4G1, EIF5B, ELAVL3, ELF3, ELFN2, ELSPBP1, EMILIN1, EMILIN2, EN2, ENOSF1, ENPP3, ENPP7, ENTR1, ENTREP2, EP400, EPB41L1, EPB41L4B, EPCAM, EPHA1, EPHA10, EPHA2, EPHB4, EPPK1, ERCC5, ERN1, ESPL1, ESYT2, ETAA1, ETV7, EVC, EVC2, EVI5L, EVPL, EXD1, EXD3, EXO1, EXOC3, EXOC3L1, EXOC4, EXOSC2, F10, F2, F2RL1, FA2H, FAAP100, FAAP24, FAH, FAM110A, FAM13B, FAM149A, FAM151A, FAM161B, FAM167A, FAM170B, FAM180B, FAM186B, FAM187B, FAM193B, FANCE, FASN, FASTKD5, FAT2, FAT3, FAT4, FBLN2, FBN3, FBRSL1, FBXO16, FBXO17, FBXO39, FBXO44, FCAR, FCGBP, FCHO1, FCHSD1, FCMR, FCRLA, FERMT1, FES, FETUB, FFAR1, FGF18, FGF21, FGFBP2, FGFR3, FGFR4, FHAD1, FHDC1, FHIP1B, FHOD3, FIRRM, FKTN, FLRT1, FLT3LG, FLYWCH1, FMN2, FN1, FN3K, FNDC1, FNDC11, FNDC8, FOXA1, FOXD4, FOXE1, FOXRED2, FREM2, FREM3, FRMD1, FRRS1, FRS2, FSD1, FSIP2, FUT3, FUT7, FZD5, GAA, GAB4, GABRD, GAK, GAL3ST3, GALNT17, GALNT8, GALR1, GAREM2, GARIN1A, GARIN4, GARIN5B, GARRE1, GASK1A, GATA2, GATA5, GATD1, GATD3, GBF1, GBX1, GCDH, GCN1, GDF15, GDPD4, GDPD5, GEMIN4, GEMIN5, GFER, GFM1, GGA2, GGCT, GHSR, GIMAP6, GIPR, GJA3, GJA4, GJB7, GJD2, GLB1, GLB1L3, GLI1, GLI2, GLI3, GLRA2, GLTPD2, GLYR1, GMEB2, GMPPA, GNB1L, GNB3, GNG11, GNG8, GNLY, GOLGA4, GOLGA5, GOLGA6L2, GOT2, GP1BA, GP6, GPATCH1, GPER1, GPLD1, GPR108, GPR142, GPR146, GPR148, GPR149, GPR153, GPR162, GPR174, GPR19, GPR35, GPR37, GPR55, GPR85, GPRIN2, GPS1, GPSM1, GRAMD1B, GRAMD4, GREB1, GREB1L, GRIK4, GRIN1, GRIN3B, GRK4, GRM6, GRM7, GRWD1, GSE1, GSTZ1, GSX2, GTF2IRD1, GTPBP2, GTPBP3, GUCA1B, GUCY1A1, GUCY2D, GUK1, GYG2, GZMA, H6PD, HABP2, HACL2, HAGH, HAP1, HAS3, HASPIN, HCFC1, HCN4, HDAC10, HEATR1, HEG1, HELB, HEMK2, HEXA, HHAT, HHATL, HHIPL2, HIBCH, HIF3A, HINFP, HIVEP3, HK1, HK3, HLA-DQB1, HMBS, HMGCL, HMGN4, HMMR, HNRNPF, HNRNPM, HOXA7, HOXA9, HOXB3, HOXD12, HOXD3, HPCAL4, HPS1, HRH3, HS3ST1, HS3ST6, HSBP1L1, HSD3B1, HSD3B7, HSP90AB1, HSPA2, HSPB7, HSPG2, HUWE1, HYKK, IBTK, ICAM1, ICAM3, ICE1, ICOSLG, IDI2, IFIT2, IFNK, IFNL2, IFT74, IGDCC3, IGDCC4, IGFN1, IGHMBP2, IGSF1, IGSF10, IGSF5, IGSF9B, IHO1, IKBKE, IL10RA, IL16, IL17RE, IL1RN, IL33R, IL4R, INCENP, INF2, ING1, INMT, INPP5A, INPP5B, INPP5E, INPP5J, INS-IGF2, INSL4, INSYN1, INTS1, INTS15, INTS6L, INTS9, INVS, IPO13, IPO7, IQCN, IQGAP2, IQGAP3, IRAG1, IRAK1, IRAK2, IRAK4, IRF1, IRF2BP1, IRF6, IRF7, ISG15, ISG20, ISL1, ISM2, ITGA11, ITGA4, ITGA9, ITGAX, ITGB2, ITIH5, ITPR3, ITPRID1, ITPRIPL1, IYD, IZUMO2, JADE2, JAG1, JAG2, JAKMIP3, JMJD4, JMJD7-PLA2G4B, JPH3, JSRP1, KANK1, KANK4, KATNAL2, KATNIP, KCNE4, KCNF1, KCNG1, KCNG4, KCNJ12, KCNJ2, KCNK10, KCNK15, KCNK6, KCNN2, KCNN3, KCNV2, KCTD20, KDELR2, KDM2B, KDM4B, KDM4C, KDM4E, KDM5B, KDM6B, KEAP1, KHDC3L, KHDRBS2, KHK, KHSRP, KIAA0586, KIAA1328, KIAA1586, KIAA1614, KIAA1671, KIAA1755, KIF17, KIF19, KIF1A, KIF20B, KIF22, KIF25, KIF26A, KIF2B, KIF2C, KIF7, KIFBP, KLF16, KLF17, KLHDC7A, KLHL17, KLHL25, KLHL30, KLHL33, KLHL40, KLHL7, KLK10, KLK14, KLK4, KLK7, KLK9, KNL1, KPNA7, KPTN, KRABD3, KREMEN1, KRI1, KRT12, KRT2, KRT35, KRT36, KRT37, KRT38, KRT5, KRT71, KRT83, KRT84, KRTAP1-4, KRTAP5-10, KRTAP5-4, KRTAP9-1, KSR1, KXD1, KY, KYNU, L1TD1, L3MBTL3, LAD1, LAMA2, LAMA3, LAMA5, LAMB2, LAMB3, LAMB4, LAMC3, LAMTOR5, LARGE1, LARP6, LASP1, LATS2, LBX2, LCN12, LCN8, LCT, LDLR, LEPROTL1, LGALS16, LGMN, LGR6, LHB, LIAT1, LILRA4, LIMK2, LINS1, LITAF, LMAN1L, LMBR1, LMF2, LMNTD2, LMO2, LMO7, LMTK1, LMTK2, LMX1B, LONP1, LOXL2, LRFN2, LRG1, LRIT2, LRP1, LRP2, LRP5, LRPAP1, LRR1, LRRC27, LRRC43, LRRC46, LRRC52, LRRC56, LRRC75A, LRRC8E, LRRIQ4, LRRN2, LRRN4, LRTM3, LRWD1, LSG1, LSM3, LSP1, LSR, LTBP4, LTF, LTK, LY9, LY96, LYNX1, LYPD2, LYPD5, MAB21L4, MACF1, MAD2L1BP, MAF1, MAG, MAGEA10, MAGEC3, MAGEF1, MAMDC4, MAML1, MAML2, MAML3, MAMLD1, MAN1A1, MAN2B2, MAP10, MAP1A, MAP1B, MAP1LC3B2, MAP2K2, MAP3K10, MAP3K11, MAP3K19, MAP3K4, MAP3K6, MAPK11, MAPK15, MAPK8IP3, MAPKBP1, MARCHF2, MARCHF4, MARCHF7, MARVELD3, MAT1A, MATCAP1, MBD3L1, MBOAT1, MBTPS1, MC1R, MCC, MCM3AP, MCM5, MCM7, MCMBP, MCOLN2, MDGA1, MDN1, MED9, MEFV, MEGF11, MEGF6, MEN1, MEP1A, MEPCE, METTL22, METTL2A, METTL4, MEX3C, MFSD6L, MGA, MGAM, MGAT1, MGAT5B, MGME1, MIA2, MIA3, MIB2, MICAL2, MIDEAS, MIEF2, MINAR1, MINDY1, MINK1, MLC1, MLKL, MLST8, MLXIPL, MMP17, MMP19, MMP25, MMP9, MMS19, MOB3C, MOCOS, MOCS3, MON1A, MORN4, MPHOSPH10, MPHOSPH8, MPND, MPP2, MPP3, MPPE1, MPPED1, MPRIP, MRC2, MRGPRX2, MROH6, MROH7, MRPL23, MRPL9, MRPS10, MRPS9, MS4A14, MS4A15, MSANTD3, MSGN1, MST1, MST1R, MSX2, MT4, MTCL1, MTG2, MTHFD1, MTMR11, MTMR4, MTNAP1, MTR, MTRF1L, MUC2, MUC20, MUC4, MUC5B, MUC6, MUS81, MVD, MYBL2, MYBPC2, MYH13, MYH14, MYH3, MYH7, MYH7B, MYLK2, MYMK, MYO16, MYO18A, MYO18B, MYO9B, MYOM2, MYOM3, MYPN, MYRF, MYRIP, MYT1L, N4BP3, NAA38, NAA60, NACAD, NAGA, NAGLU, NAGPA, NAPRT, NARF, NASP, NAT2, NAV2, NAXE, NBEAL2, NCAN, NCAPD2, NCOR2, NCR1, NDC80, NDUFB7, NDUFC2, NEB, NECAB3, NECTIN1, NEFM, NEO1, NEUROG2, NFATC1, NFKB2, NHERF4, NIBAN1, NIBAN2, NIBAN3, NID2, NIPAL4, NISCH, NKAIN4, NKTR, NLGN1, NLGN2, NLRC4, NLRC5, NLRP12, NLRP13, NLRP2, NLRP3, NLRP4, NLRP5, NLRP6, NLRP7, NLRP8, NLRP9, NLRX1, NMRAL1, NMT1, NMT2, NMUR2, NOA1, NOBOX, NOC2L, NOD1, NOD2, NODAL, NOLC1, NOP14, NOP53, NOP56, NOS2, NOTCH3, NPAS1, NPAS2, NPC1, NPC1L1, NPHS1, NPHS2, NPSR1, NPTX1, NPY, NQO2, NR1H3, NR1I2, NRAP, NRCAM, NRK, NRP2, NSD1, NSRP1, NSUN4, NTMT2, NTN1, NTRK1, NTRK2, NUBP2, NUDCD3, NUDT12, NUDT16, NUDT22, NUMA1, NUP153, NUP160, NUP188, NUP210, NUP214, NUP43, NWD1, NYAP1, OAS1, OAS3, OASL, OBSCN, OBSL1, OCA2, ODAD1, ODF1, ODF2, ODF4, OGDH, OGFOD2, OGFOD3, OLFM1, OLFM2, OLFML2A, OMA1, OPN1LW, OPN4, OPTN, OR10A6, OR10G3, OR10S1, OR10X1, OR11L1, OR13G1, OR13H1, OR14A16, OR1B1, OR1C1, OR1I1, OR1L8, OR1N1, OR1N2, OR2AE1, OR2B11, OR2C1, OR2D2, OR2K2, OR2Y1, OR4A5, OR4C11, OR4C16, OR4K2, OR4X1, OR51B2, OR51B5, OR51F1, OR51I1, OR51Q1, OR51V1, OR52B4, OR52E2, OR52R1, OR56A4, OR5AS1, OR5B17, OR5B2, OR5B3, OR5F1, OR5H14, OR5I1, OR5M10, OR5M11, OR5M3, OR5T1, OR5T2, OR6K6, OR6N1, OR6S1, OR6Y1, OR7A17, OR7G1, OR7G3, OR8B4, OR8U3, ORAI1, OSCAR, OTOGL, OTOP3, OVGP1, OXA1L, P2RY2, P2RY4, PADI4, PAG1, PAIP2B, PALD1, PALMD, PAPLN, PAQR6, PAQR9, PARP10, PARP4, PARVG, PASD1, PASK, PATL2, PATZ1, PAX9, PAXIP1, PBXIP1, PCARE, PCDH1, PCDH12, PCDHAC1, PCDHB16, PCDHB4, PCDHB5, PCDHB8, PCDHGA1, PCDHGB4, PCDHGC4, PCK2, PCNT, PCNX1, PCNX3, PCSK6, PCSK7, PCSK9, PCTP, PDCD1, PDE2A, PDE6A, PDE6C, PDE9A, PDGFA, PDHA1, PDIA2, PDK2, PDLIM4, PDLIM7, PDZD2, PDZRN4, PEAR1, PELO, PEMT, PER1, PEX10, PEX11G, PFAS, PFKL, PFKP, PGAM5, PGAP2, PGAP6, PGBD3, PGLS, PGLYRP2, PGM5, PHACTR4, PHC1, PHETA2, PHF19, PHKG1, PHLDB3, PHRF1, PHTF2, PHYHIP, PI4KB, PIAS4, PIDD1, PIEZO1, PIEZO2, PIGB, PIGC, PIGF, PIGR, PIGZ, PIH1D1, PIK3AP1, PIK3R2, PIKFYVE, PILRB, PIM3, PIP4K2B, PITPNM1, PITRM1, PKD1, PKD1L2, PKMYT1, PLA2G4D, PLA2G6, PLAT, PLCB3, PLCD3, PLEC, PLEKHA5, PLEKHG1, PLEKHG2, PLEKHG6, PLEKHH1, PLEKHH2, PLIN1, PLIN3, PLIN4, PLOD2, PLPP4, PLPP7, PLSCR3, PLXNA1, PLXNB1, PLXNB2, PLXNC1, PLXND1, PMF1, PML, PMS2, PNLIPRP3, PNMA8A, PNN, PNO1, PNPLA2, PNPLA5, PNPLA7, PODN, POLD1, POLE, POLH, POLR2E, POLRMT, POM121L12, POMGNT2, POR, PPAN-P2RY11, PPARGC1B, PPFIA3, PPFIA4, PPHLN1, PPL, PPM1M, PPP1R14B, PPP1R21, PPP1R26, PPP1R36, PPP1R3A, PPP1R3G, PPP5C, PPP6R2, PPRC1, PRAME, PRCC, PRDM8, PRELP, PRF1, PRG2, PRICKLE2, PRICKLE4, PRIMA1, PRKAR1B, PRKCB, PRKCG, PRMT2, PRMT2IP, PRMT7, PRNP, PROC, PRODH, PROKR2, PROZ, PRPF8, PRPH2, PRR23A, PRR30, PRR5L, PRRC2B, PRRG2, PRRT2, PRSS36, PRSS38, PRSS57, PRUNE1, PRUNE2, PRX, PSAPL1, PSCA, PSEN2, PSMA4, PSMC6, PSMD13, PSMD5, PSMD8, PSPH, PTCH2, PTDSS2, PTH2R, PTK2B, PTPN12, PTPN21, PTPN23, PTPN5, PTPRF, PTPRN2, PTPRS, PTPRU, PTX4, PUDP, PUM1, PVRIG, PWWP2B, PXDNL, PXK, PXYLP1, PYROXD1, PYY, QSOX1, QSOX2, R3HCC1, R3HCC1L, RAB11FIP3, RAB20, RAB36, RAB38, RAB3IL1, RABEP1, RABL6, RAD18, RAD21L1, RAD50, RADIL, RAI1, RAPGEF1, RAPGEF3, RARA, RASA3, RASL12, RASSF1, RAVER1, RBBP6, RBM15, RBM19, RBM20, RBM27, RBM33, RBM34, RBM47, RBMS2, RBMXL3, RCBTB1, RECK, RECQL5, REM1, REP15, RERE, RESF1, REST, RET, REXO1, RFPL4B, RFWD3, RFX5, RFX8, RGL3, RGMA, RGS3, RHBDF2, RHBDL2, RHO, RHOD, RHOT2, RHPN2, RIBC1, RIBC2, RIC8A, RIF1, RILPL1, RIN3, RIPK4, RIPOR3, RIT1, RMI1, RNASET2, RNF123, RNF213, RNF40, ROBO4, ROR1, ROR2, RP1L1, RPGRIP1, RPH3AL, RPP38, RPS16, RPS2, RPS20, RPS23, RPS25, RPS26, RPS4X, RPS6, RPS6KA1, RPS6KC1, RPTOR, RRAS, RREB1, RRM1, RRP12, RRP7A, RSF1, RSL24D1, RTL1, RTL4, RTL8B, RTP1, RTP2, RTP4, RUBCN, RUFY1, RUFY4, RUSC2, RUVBL2, RYR1, RYR3, S100Z, SACK1F, SACK1H, SACS, SALL2, SALL4, SAMD15, SARDH, SARM1, SART1, SAXO4, SAXO5, SBK2, SBNO2, SBSPON, SCAP, SCARF1, SCN10A, SCN5A, SCNN1B, SCRIB, SCRN2, SCUBE2, SDCCAG8, SDHA, SDK1, SDK2, SDR39U1, SEC14L4, SEC14L5, SEC14L6, SEC16A, SEMA4B, SEMA5A, SEMA6C, SEMA7A, SENP5, SERPINA7, SERPINB2, SERPINB8, SERPINB9, SERPINF1, SERPING1, SERTAD3, SETD1B, SETDB2, SETMAR, SF3B2, SFI1, SFXN4, SGCZ, SGO2, SH2B1, SH2D2A, SH2D3C, SH2D5, SH2D7, SH3BP4, SH3GLB2, SH3RF2, SH3TC1, SH3TC2, SHD, SHISAL1, SHMT1, SHROOM3, SIGIRR, SIGLEC11, SIGLEC16, SIM2, SIMC1, SIRAL2, SIX5, SIX6, SKIL, SLC12A5, SLC12A7, SLC12A8, SLC13A3, SLC15A3, SLC15A4, SLC16A13, SLC16A3, SLC18A3, SLC1A7, SLC22A12, SLC22A16, SLC22A7, SLC25A10, SLC25A19, SLC25A5, SLC26A1, SLC27A2, SLC27A4, SLC28A1, SLC2A14, SLC2A4, SLC2A4RG, SLC30A9, SLC34A1, SLC35C1, SLC35G2, SLC35G6, SLC38A12, SLC38A2, SLC39A12, SLC39A13, SLC39A4, SLC41A3, SLC45A4, SLC46A2, SLC4A3, SLC52A1, SLC52A3, SLC5A11, SLC7A10, SLC7A6OS, SLC7A7, SLC9A4, SLCO1C1, SLCO2B1, SLCO4A1, SLCO5A1, SLF2, SLFNL1, SLIT3, SLK, SLX9, SMARCA4, SMARCAD1, SMC4, SMCR8, SMG6, SMG8, SMIM29, SMOX, SMR3B, SMTN, SMTNL1, SMTNL2, SMYD3, SMYD4, SNAI3, SNAP47, SNAPC4, SNED1, SNN, SNX19, SNX8, SOCS5, SOCS6, SOHLH1, SOX21, SOX30, SP2, SPAG1, SPANXN1, SPATA13, SPATA2, SPATA20, SPATA3, SPATA31E1, SPATA33, SPATC1, SPECC1, SPECC1L, SPEN, SPESP1, SPG7, SPHK2, SPMIP8, SPOCD1, SPRYD4, SPTA1, SPTAN1, SPTB, SPTBN2, SPTBN4, SQSTM1, SRA1, SRARP, SRP72, SRPK1, SRRM2, SRRM4, SRRT, SRSF2, SSC5D, SSH1, SSTR5, ST14, ST6GAL2, ST8SIA4, STAB1, STAB2, STAP2, STARD13, STEEP1, STK10, STK17A, STK31, STK33, STOX2, STXBP2, SUN1, SUN5, SUPT5H, SUPT6H, SUPT7L, SV2C, SVEP1, SVIL, SWAP70, SYN2, SYNE1, SYNE2, SYNE3, SYNE4, SYNGR4, SYNJ2, SYNM, SYT11, SYT15, SYT3, SYT8, SYTL1, SYTL3, TACC2, TACC3, TACSTD2, TAF1C, TAF3, TAF4B, TAGLN, TAL1, TAMM41, TANC1, TAOK1, TAPBPL, TAS1R2, TAS2R38, TAS2R42, TAS2R8, TASL, TASOR, TASOR2, TBC1D1, TBC1D2, TBC1D25, TBCD, TBL3, TBX4, TBXA2R, TCF20, TCF25, TCF4, TECR, TECTA, TEF, TEKT3, TEKTIP1, TELO2, TENM2, TENT5B, TENT5D, TES, TET1, TEX55, TFAP4, TFEB, TFIP11, TFR2, TGFBRAP1, TGM5, TGM6, TGS1, TH, THAP10, THAP4, THEMIS2, THRAP3, THSD7B, TIAM2, TIGD2, TIMELESS, TIRAP, TJP2, TJP3, TKFC, TLE6, TLR8, TLR9, TMC4, TMC6, TMC8, TMCC2, TMCO4, TMCO6, TMED10, TMED2, TMED4, TMEM108, TMEM119, TMEM128, TMEM132A, TMEM132D, TMEM132E, TMEM177, TMEM181, TMEM184A, TMEM198, TMEM201, TMEM25, TMEM270, TMEM38B, TMEM44, TMEM61, TMEM91, TMEM94, TMIGD2, TMPRSS13, TMPRSS3, TMPRSS5, TMPRSS9, TMUB2, TNFAIP3, TNFRSF10D, TNFRSF11A, TNFRSF13B, TNFRSF17, TNFRSF19, TNFRSF1A, TNFRSF1B, TNFRSF6B, TNFSF12, TNFSF14, TNFSF15, TNIP2, TNK1, TNKS, TNN, TNRC18, TOB1, TOGARAM2, TONSL, TOP1MT, TOP6BL, TOR3A, TP53, TP53BP1, TP73, TPCN2, TPD52L3, TPO, TPPP, TPST2, TRAF7, TRAFD1, TRAK1, TRAP1, TRAPPC9, TRARG1, TRDN, TREX1, TRH, TRIM2, TRIM22, TRIM3, TRIM34, TRIM51, TRIM56, TRIM66, TRIM69, TRIO, TRIOBP, TRIP10, TRIT1, TRMO, TRMT61A, TRNAU1AP, TRPC6, TRPM4, TRRAP, TSC2, TSC22D1, TSC22D4, TSEN15, TSHZ1, TSPYL5, TTC16, TTC3, TTC39A, TTF2, TTI2, TTLL1, TTLL3, TTLL4, TTLL8, TTLL9, TTN, TTYH2, TUBGCP3, TUBGCP6, TULP2, TXNDC15, TXNDC2, TXNRD2, TYK2, TYW2, UAP1L1, UBA2, UBASH3A, UBQLN3, UBR4, UBR7, UBXN6, UCK1, UCMA, UCN3, UCP2, UFSP1, UHRF1, ULK1, ULK2, ULK3, ULK4, UMODL1, UNC13A, UNC13D, UNKL, UPK3A, UPK3B, UQCC3, URB1, URGCP, USE1, USH1G, USHBP1, USO1, USP10, USP17L2, USP2, USP20, USP26, USP29, USP31, USP36, USP44, USP45, USP49, USP53, VAC14, VAV2, VCAN, VCF1, VCL, VEZT, VMA12, VNN1, VPREB1, VPS18, VPS50, VPS9D1, VSIG8, VTN, VWA3B, VWA5B1, VWF, WDFY4, WDR1, WDR18, WDR25, WDR36, WDR38, WDR43, WDR62, WDR73, WDR86, WDR87, WDR91, WDR93, WFDC1, WHRN, WIPF1, WNK1, WNK2, WNT10B, WRAP73, WWC1, WWP2, XAB2, XAF1, XIRP1, XIRP2, XKR9, XPC, XRCC1, XRCC6, YIF1B, ZACN, ZAN, ZBED4, ZBTB38, ZBTB40, ZBTB46, ZBTB49, ZBTB5, ZBTB7B, ZC3H12D, ZC3H15, ZC3H3, ZC3HAV1, ZEB1, ZFAND2A, ZFAND5, ZFHX3, ZFP41, ZFP62, ZFP90, ZFP91, ZFYVE26, ZFYVE28, ZGPAT, ZHX2, ZMYM1, ZMYM5, ZNF10, ZNF100, ZNF107, ZNF138, ZNF141, ZNF142, ZNF143, ZNF181, ZNF205, ZNF208, ZNF214, ZNF215, ZNF227, ZNF229, ZNF239, ZNF280A, ZNF302, ZNF319, ZNF324, ZNF333, ZNF358, ZNF382, ZNF384, ZNF407, ZNF41, ZNF423, ZNF425, ZNF454, ZNF469, ZNF480, ZNF497, ZNF500, ZNF507, ZNF512B, ZNF530, ZNF534, ZNF536, ZNF543, ZNF567, ZNF568, ZNF57, ZNF574, ZNF579, ZNF597, ZNF598, ZNF606, ZNF607, ZNF608, ZNF623, ZNF626, ZNF627, ZNF639, ZNF646, ZNF667, ZNF668, ZNF671, ZNF681, ZNF687, ZNF695, ZNF697, ZNF7, ZNF701, ZNF71, ZNF713, ZNF714, ZNF716, ZNF724, ZNF737, ZNF74, ZNF770, ZNF774, ZNF777, ZNF778, ZNF804A, ZNF83, ZNF830, ZNF831, ZNF835, ZNF860, ZNF862, ZNF880, ZNF92, ZNHIT2, ZNRF4, ZP3, ZSCAN18, ZSCAN5C, ZXDC, ZZEF1
Column: pone.0101412.s007.xls-Liver-Unnamed_3
Caption: at a depth of 20 reads per SNV (all these SNVs are supplied in **file S1**)  Tables containing all tissue-specific SNVs from individual C.(XLS)  Click here for additional data file

Paper: PMC4077829 (part 6 of 15)
